Source: Rummagene, which extracts columns of genes from supplementary tables. Genes are given as human symbols even where the study used another organism, and not in the table's order.

Genes (9): F2RL1, FABP4, CCRL2, PLA2G7, CYCS, ARHGAP9, PTGDR, EGR3, TLR4
Column: 12967_2018_Article_1434.nxml--Gene_symbol
Caption: and AMD donors, we identified 1811 genes significantly induced or suppressed (fold change > **2**)  Sorted genes downregulated by hUTC conditioned medium treatment in human RPE cells isolated from AMD and normal donorsARHGAP9CYCSBone morphogenetic protein 5EGR3TLR4Tachykinin precursor 1FABP4CCRL2PTGDRF2RL1PLA2G7

Paper: PMC5851074
